Paper: PMC10189913
Source: Rummagene, which extracts columns of genes from supplementary tables. Genes are given as human symbols even where the study used another organism, and not in the table's order.

Column: 12935_2023_2928_MOESM1_ESM.docx-4-gene_list
Caption: four major driver genes of PK-1, Panc-1 and PDAC organoids is listed in Table **S1**  Additional file 1: Table S1 Genetic information on the four major driver genes of PK-1, Panc-1 and PDAC organoids. Table S2 Primer sequences used in RT‒PCR. Table S3 Primary and secondary antibodies used in IHC. Table S4 Primary and secondary antibodies used in Western blotting. Table S5 The protein expression of esophagus-tissue-specific genes in PDAC. Table S6 Top 50 pathways downregulated by RARγ inhibition
Genes (40): A2ML1, ADH7, CAPN14, CLDN17, CRABP2, CRNN, DYNAP, ECM1, EPGN, ERO1A, FGFBP1, GBP6, GJB2, HMGN4, IGFL1, KLK13, KRT13, KRT3, KRT32, KRT4, KRT6A, KRT6B, KRT6C, KRT78, KRTAP3-2, MAL, MUC21, MUC22, PADI1, RAET1L, SACK1A, SCGB2A2, SERPINB13, SERPINB3, SPRR2B, TGM1, TGM3, TMPRSS11B, TMPRSS11E, UGT1A7
